Paper: PMC11546118
Source: Rummagene, which extracts columns of genes from supplementary tables. Genes are given as human symbols even where the study used another organism, and not in the table's order.

Column: ijms-25-11749.nxml-Table_2-Gene_Name
Genes (20): APOA1, A2M, CFB, SERPINA1, PDIA6, SERPING1, SERPINC1, SELENBP1, A1BG, GC, SERPINA6, AFM, C9, AGT, CP, ITIH2, KNG1, ITIH1, SERPINF1, MYL6
